Paper: PMC5958093 (part 3 of 3)
Source: Rummagene, which extracts columns of genes from supplementary tables. Genes are given as human symbols even where the study used another organism, and not in the table's order.

Column: 41598_2018_26081_MOESM12_ESM.xlsx-mirna-enrichment_TargetScan-hsa-miR-21-5p_hsa-miR-590-5p
Caption: Supplementary Table S11
Genes (12): ARHGAP24 BCL7A HRK LIFR MBNL1 MBNL3 PELI1 SOX2 SOX5 SOX6 ST3GAL6 UNC80

Column: 41598_2018_26081_MOESM12_ESM.xlsx-mirna-enrichment_TargetScan-hsa-miR-505-3p_2
Caption: Supplementary Table S11
Genes (12): CITED2 ENOSF1 GAS7 IGSF3 MBNL1 MMP15 NUAK1 OLIG2 TAFA5 TMEM170B TPD52 UNC80

Column: 41598_2018_26081_MOESM12_ESM.xlsx-mirna-enrichment_TargetScan-hsa-miR-148a-3p_hsa-miR-148b-3p_hsa-miR-152-3p
Caption: Supplementary Table S11
Genes (22): ASPNAT BCL7A CAMKK1 DHRS13 ETV1 FBN1 FOSB FUT9 LAMA4 LRP8 LTBP1 MDGA2 MGAT4A MMP15 NOVA1 NRARP PAQR9 POU3F2 PREX1 SLC35F1 SLC43A2 SOX5

Column: 41598_2018_26081_MOESM12_ESM.xlsx-mirna-enrichment_TargetScan-hsa-miR-582-5p
Caption: Supplementary Table S11
Genes (18): ADGRG1 B3GAT1 BRSK2 CDC42EP3 CELF2 CRISPLD1 ETV1 FBN1 KLF15 MBNL3 MYLK NOTCH1 NOVA1 RNF135 SLAIN1 SLC38A2 SOX5 SPTBN1

Column: 41598_2018_26081_MOESM12_ESM.xlsx-mirna-enrichment_TargetScan-hsa-miR-27a-3p_hsa-miR-27b-3p
Caption: Supplementary Table S11
Genes (36): B4GALNT4 BCL7A BRSK2 CDC42EP3 CELF2 DIRAS1 FOSB FUT9 GOLM1 GRIK3 HMGCS1 HOXA10 HRK ITGA1 LAPTM4B LIFR LPL LSAMP MANEAL MDFI NKAIN1 NOVA1 NRARP PAQR9 PDE3B POU3F2 RNF144A SBK1 SEMA6A SLC35F1 SORL1 SOX8 ST3GAL6 TMEM170B UNC80 WWC1

Column: 41598_2018_26081_MOESM12_ESM.xlsx-mirna-enrichment_TargetScan-hsa-miR-199a-3p_hsa-miR-199b-3p_hsa-miR-3129-5p
Caption: Supplementary Table S11
Genes (14): CELF2 CERS1 CITED2 FOS FUT9 ITGA1 MBNL1 MDGA2 MMP24 NOVA1 PTPRZ1 RAPGEF4 SINHCAF SOX5

Column: 41598_2018_26081_MOESM12_ESM.xlsx-mirna-enrichment_TargetScan-hsa-miR-200b-3p_hsa-miR-200c-3p_hsa-miR-429
Caption: Supplementary Table S11
Genes (31): ATXN1 CDC42EP3 CELF2 CITED2 COL9A3 DIXDC1 FREM2 IGSF3 MAP2 MBNL1 MBNL3 MOSPD2 MYLK NLGN4X NOTCH1 NOVA1 PCDH7 PCSK2 PHF21B SHROOM4 SINHCAF SLC38A2 SLC6A11 SOX1 SOX2 SOX5 SOX6 TAFA5 TBCEL TMEM170B TMEM229B

Column: 41598_2018_26081_MOESM12_ESM.xlsx-mirna-enrichment_TargetScan-hsa-miR-141-3p_hsa-miR-200a-3p
Caption: Supplementary Table S11
Genes (26): ATXN1 CDC42EP3 FOXJ1 GNG7 GOLM1 GPM6B HMGCS1 LSAMP MBNL1 MBNL3 MMP24 MTSS1 NCAN PAQR9 PEG3 POU3F2 POU3F3 PPP2R2B SEMA6A SHROOM4 SLC1A1 SLC38A2 SORBS2 SOX5 SOX6 TMEM170B

Column: 41598_2018_26081_MOESM12_ESM.xlsx-mirna-enrichment_TargetScan-hsa-miR-342-3p
Caption: Supplementary Table S11
Genes (10): DNM1 FOSB GOLM1 LRP8 LSAMP MBNL3 MEX3A PDE3B SORL1 SOX6

Column: 41598_2018_26081_MOESM12_ESM.xlsx-mirna-enrichment_TargetScan-hsa-miR-9-5p
Caption: Supplementary Table S11
Genes (35): ABAT ADAM11 ARHGAP24 ATXN1 DIXDC1 EFEMP1 FBN1 FREM2 GAB2 GRIK3 ICA1 IGFBP7 ITIH6 KIF21A LDLRAD3 LIFR MBNL1 MDGA2 MEX3A MMP15 MYLK NALF2 NLGN4X PCSK2 PDE3B PEG3 RNF144A SHROOM4 SLC1A1 SPTBN2 TAFA5 TBC1D2B TBCEL TMEM170B UNC80

Column: 41598_2018_26081_MOESM12_ESM.xlsx-mirna-enrichment_mirTarBase-Target_genes
Caption: Supplementary Table S11
Genes (38): A4GALT ALDH5A1 ASCL1 ATXN1 B4GALNT4 BCL7A BMP7 BMP8B BRSK2 C2orf72 CABP4 CD109 CERS1 CITED2 CLMB CNN2 CORO7 CTSV FOS FOSL1 FZD7 GNG2 GRIK3 HEY2 HOXA10 HRK KCNJ10 LMTK1 LRRTM2 P2RX7 PCSK2 SCARB1 SINHCAF SLC38A2 SLC47A1 STING1 TBC1D2B UCP2

Column: 41598_2018_26081_MOESM12_ESM.xlsx-mirna-enrichment_mirTarBase-Unnamed_4
Caption: Supplementary Table S11
Genes (44): ABAT ALDH5A1 ARK2C ASRGL1 BCAN BCL7A BMP7 BMP8B BRSK2 CABP4 CCN2 CERS1 CERS4 DHODH DIPK2B EDIL3 FOS HES6 HLA-E HMGCS1 HOXA10 HRK KCNIP2 KCNJ10 LIFR LSAMP MBNL1 MBNL3 METRN MEX3A NLGN4X NRARP NRGN NUP210 PDLIM3 POU3F3 RAC3 RBM38 RNF157 RTN4RL2 SLCO3A1 TRAF4 TRAP1 TTC39C

Column: 41598_2018_26081_MOESM12_ESM.xlsx-mirna-enrichment_mirTarBase-Unnamed_5
Caption: Supplementary Table S11
Genes (39): ABCA3 ARK2C BCL7A BGN C1orf198 CABP4 CITED2 DHODH EPHB3 FOS FREM2 GAS7 GPRC5B HMGCS1 HRK LIFR LSAMP MARCKSL1 MBNL1 MDFI PCSK2 PDLIM3 POU3F2 POU3F3 PPP1R14C RAC3 RTN4RL2 SLC38A2 SLC47A1 SLCO3A1 SLCO4A1 SORBS2 SOX5 SPTBN2 TRAP1 TYMS UNC80 VASP VWA1

Column: 41598_2018_26081_MOESM12_ESM.xlsx-mirna-enrichment_mirTarBase-Unnamed_6
Caption: Supplementary Table S11
Genes (35): ATP1B2 CELF2 CERS4 DHODH FREM2 FXYD5 HMGCS1 HRK KCNJ10 LAPTM4B LSAMP MBNL1 MEX3A NOTCH1 NRARP PHF21B PLP1 POU3F3 RBM38 RNF157 SCRG1 SFMBT2 SLC38A2 SLC47A1 SMAD6 SNED1 SORBS2 TBCEL TMEM229B TOP1MT TUBB2B UCP2 VWA1 VXN ZDHHC22

Column: 41598_2018_26081_MOESM12_ESM.xlsx-mirna-enrichment_mirTarBase-Unnamed_7
Caption: Supplementary Table S11
Genes (22): ATXN1 DHODH ENOSF1 GPR155 GRIK3 HMGCS1 HOXA10 HRK LAMP2 LRRTM2 MBNL1 MDFI MEX3A PLD6 SBK1 SLC35F1 SLC47A1 SNED1 SPTBN1 TYMS VWA1 ZNF276

Column: 41598_2018_26081_MOESM12_ESM.xlsx-mirna-enrichment_mirTarBase-Unnamed_8
Caption: Supplementary Table S11
Genes (18): BCHE FBN1 GYG2 HRK ITGA1 LAMP2 LRP8 LSAMP MBNL3 MEX3A PLD6 SFMBT2 SLC1A1 SLC43A2 SLC5A12 SLCO3A1 SPTBN2 TPD52

Column: 41598_2018_26081_MOESM12_ESM.xlsx-mirna-enrichment_mirTarBase-Unnamed_9
Caption: Supplementary Table S11
Genes (18): BCL7A FOS HRK LSAMP MANEAL MBNL1 MBNL3 MDFI NLGN4X PHF21B PLD6 SLC1A1 SLC5A12 SLCO3A1 SQLE TOP1MT UCP2 VASP

Column: 41598_2018_26081_MOESM12_ESM.xlsx-mirna-enrichment_mirTarBase-Unnamed_10
Caption: Supplementary Table S11
Genes (19): CA14 FZD7 MANEAL MBNL1 MEX3A NCAN NOTCH1 PDLIM3 PHF21B PLD6 SLC1A1 SLC43A2 SLC5A12 SMAD6 STING1 TMEM170B TYMS VWA1 ZDHHC22

Column: 41598_2018_26081_MOESM12_ESM.xlsx-mirna-enrichment_mirTarBase-Unnamed_11
Caption: Supplementary Table S11
Genes (11): CCDC88C GAB2 MDFI MEX3A RASL10B RNF157 SLC1A1 SLC43A2 SLC5A12 UCP2 ZDHHC22

Column: 41598_2018_26081_MOESM12_ESM.xlsx-mirna-enrichment_mirTarBase-Unnamed_12
Caption: Supplementary Table S11
Genes (11): ARK2C CITED2 HES6 MEX3A P2RX7 SLC43A2 SLC5A12 SOX5 TMPRSS5 VASP ZDHHC22

Column: 41598_2018_26081_MOESM12_ESM.xlsx-mirna-enrichment_mirTarBase-Unnamed_13
Caption: Supplementary Table S11
Genes (9): COL9A3 HMGCS1 NOTCH1 PDLIM3 SHROOM4 SMAD6 TBCEL TMEM170B ZDHHC22

Column: 41598_2018_26081_MOESM12_ESM.xlsx-mirna-enrichment_mirTarBase-Unnamed_14
Caption: Supplementary Table S11
Genes (9): CORO7 HOXA10 NUAK1 RNF157 SLC43A2 TMEM170B VASP WWC1 ZDHHC22

Column: 41598_2018_26081_MOESM12_ESM.xlsx-mirna-enrichment_mirTarBase-Unnamed_15
Caption: Supplementary Table S11
Genes (6): ARK2C CTXN1 IL1R1 POU3F2 TMPRSS5 ZDHHC22

Column: 41598_2018_26081_MOESM2_ESM.xlsx-DEGs_Schulte_et_al-gene_name
Caption: Supplementary Table S1
Genes (698): A2M ABAT ABCA3 ABLIM3 ACSBG1 ADAP2 ADCYAP1R1 ADGRA1 ADGRB2 ADGRB3 ADGRG1 ADGRL3 ADORA2B ADORA3 AEBP1 AGT AIF1 AIF1L AKR1B10 AKR1C1 AKR1C3 ALDH1A3 ALDH5A1 ALPK2 AMER2 AMIGO2 ANK2 ANLN ANXA3 AOPEP AOX1 APBA2 APCDD1 APCDD1L APOBEC3B APOC1 APOD APOE AQP1 AQP4 ARC ARHGAP11A ARHGAP18 ARNT2 ASCL1 ASPNAT ASRGL1 ASTN1 ATCAY ATP1A2 ATP1B2 ATP6V0E2 ATP6V1G2 ATP8B1 AXL B3GAT1 BAALC BAG2 BBOX1 BCAN BCAR3 BCHE BDKRB1 BDNF BEX2 BICC1 BMP7 BMPR1B BNC2 BRINP3 BTG2 C11orf96 C12orf75 C1QA C1QB C1QC C1orf226 C1orf54 C2orf72 C2orf80 C3AR1 C3orf70 C5orf46 CA2 CADM2 CAV1 CCDC184 CCN1 CCN2 CCND2 CCPG1 CD109 CD14 CD163 CD200 CD55 CD70 CD93 CDC42EP3 CDC6 CDH10 CDH5 CEBPA CELF2 CELSR2 CENPW CEP55 CHD7 CHI3L2 CHL1 CHST11 CITED1 CKB CLDN5 CLEC5A CLIP2 CLMP CMKLR2 CNGA3 CNN2 CNR1 COBL COL12A1 COL1A1 COL1A2 COL21A1 COL5A1 COL6A2 COL6A3 COL8A1 COL9A3 COLEC12 COLGALT2 CORO2B CPA4 CPE CPLX1 CPNE4 CPNE5 CPS1 CPVL CPXM1 CRB1 CRISPLD1 CRMP1 CRYAB CRYL1 CSPG5 CST3 CTHRC1 CTNNA2 CTNND2 CX3CL1 CX3CR1 CXCL16 CXCR4 CXXC4 CYFIP2 CYP1B1 DCBLD1 DCHS1 DCLK1 DCX DDX25 DENND2A DEPDC1 DEPDC7 DIPK1C DKK1 DLL1 DNALI1 DOK5 DPP6 DPYSL5 DRAXIN DSCAM DSG2 DTNA ECM1 EDIL3 EDN1 EDNRB EFS ELAVL3 ELF4 ELL2 ELOVL2 ENHO EOGT EPCIP EPHA2 EVA1A EYA2 F13A1 F2RL1 FABP5 FABP7 FAM107A FAM131B FAM133A FAM149A FAM181B FAM228B FAP FAT3 FAT4 FBN1 FCER1G FCGBP FCGRT FEZ1 FGF1 FGF13 FGFBP3 FGL2 FHL2 FIBIN FLNB FLRT3 FNDC4 FOS FOSL1 FOXF1 FREM2 FXYD5 FXYD6 FZD3 FZD6 GAB2 GAL3ST4 GALNT15 GALR1 GAP43 GAREM2 GAS1 GAS2 GAS7 GATA3 GFAP GIMAP4 GLDC GLIPR1 GLT8D2 GNAZ GNG4 GPM6A GPM6B GPR155 GPR176 GPR19 GPR34 GPR37L1 GPRASP1 GPRC5A GPRC5B GPX8 GREM1 GRIA2 GRIA3 GRIK1 GULP1 H2BC21 HCLS1 HES5 HES6 HEY1 HEY2 HLA-DRA HMCN1 HMMR HOPX HOXB2 HOXB7 HOXC6 HS3ST3A1 HSD17B2 ID4 IER3 IGDCC4 IGFBP2 IGFBP6 IGFBPL1 IGSF11 IL13RA1 IL15 IL17D IL1R1 IL33 IL6 IL7R INHBA INSM1 INSYN1 IRS1 IRX1 IRX3 ITGA3 ITGA4 ITGA5 ITGA7 ITGBL1 ITM2A JAM2 KBTBD11 KCNA2 KCND2 KCND3 KCNH2 KCNIP1 KCNJ10 KCNJ16 KCNN2 KCNN4 KCNQ2 KCNS3 KDELR3 KIF1A KIF20A KIF5C KLF15 KLF5 KLHDC8A KLHDC9 KRT18 KRT8 KRT80 KRT81 KRTAP1-5 KYNU L1CAM LACTB LAMB3 LAMP5 LAPTM5 LGI1 LHFPL3 LHFPL4 LHX2 LHX8 LINGO1 LIX1 LMF1 LMO1 LMO2 LOC728392 LOX LOXL1 LOXL2 LPL LRATD1 LRIG3 LRP1B LRP4 LRRC3B LRRC4 LRRC4B LRRN1 LRRN3 LRRTM2 LSAMP LTF LUM LURAP1L LY86 MAGEA1 MAGEA12 MAGEA6 MAMDC2 MAN1A1 MAN1C1 MAP2 MAP6 MAPT MARK1 MASTL ME1 MEGF6 MEOX2 MET MFAP2 MFAP5 MICA MICAL2 MICB MLC1 MLPH MME MMP1 MMP3 MOB3B MPPED2 MS4A7 MSC MSRB3 MT1M MT3 MTFR2 MTTP MVP MYBPC1 MYH9 MYOF NABP1 NACAD NAT1 NCALD NCAM1 NCAN NCEH1 NDRG2 NDRG4 NECTIN3 NEFL NEIL3 NELL2 NES NEUROD1 NEXN NFIA NGF NIM1K NKAIN3 NKAIN4 NKX2-2 NLGN1 NLGN4X NMB NME5 NOL4 NOVA1 NPAS3 NPDC1 NQO1 NR2E1 NRCAM NRXN1 NRXN2 NSG1 NT5DC1 NTN4 NTRK2 NXPH1 OLFM1 OLIG1 OLIG2 P2RY12 PALD1 PALM PAPSS2 PAQR6 PAWR PCDH17 PCDH19 PCDH8 PCDH9 PCSK1N PDE1C PDE4B PDE8B PDLIM1 PDPN PDZD4 PDZRN4 PEG3 PERP PGCKA1 PHACTR2 PHACTR3 PHLDA2 PHYHIPL PIPOX PITX2 PLAC8 PLAGL1 PLAU PLAUR PLCB4 PLK1 PLK2 PLLP PLP1 PLP2 PLPP2 PLPP4 PLPPR5 PLS1 PLTP PMAIP1 PMP2 PNMA8A POPDC3 POU3F2 POU3F3 PPFIBP2 PPP1R13L PREX1 PROCR PROM1 PROX1 PRR16 PRSS23 PRXL2A PSD2 PSG4 PTGDS PTGFR PTPRD PTPRR PTPRZ1 RAB27A RAB39B RAC2 RAMP2 RAPGEF4 RASD1 RASGRP1 RASSF2 RBM24 REEP1 RFTN2 RFX4 RGMA RGS1 RGS4 RHOJ RHOU RIPK4 RIT2 RNASE6 RND2 RNF180 ROBO2 RPE65 RPH3A RPRML RRAGD RRAS2 RTN1 RUBCNL RYR3 S100A2 S100B SALL2 SALL3 SAMD11 SASS6 SBK1 SCG3 SCN3A SCRG1 SCUBE2 SDC1 SEMA3C SEMA5B SEMA6A SEMA6D SEPTIN3 SERPINA3 SERPINB2 SERPINB7 SERPING1 SEZ6L SGMS2 SHC2 SHC3 SHCBP1 SHD SHISA2 SIGLEC15 SKA1 SLA SLAIN1 SLC12A8 SLC14A1 SLC15A2 SLC16A14 SLC16A7 SLC16A9 SLC1A2 SLC1A3 SLC22A17 SLC24A3 SLC25A18 SLC25A43 SLC35F1 SLC40A1 SLC4A4 SLC6A1 SLCO1B3 SLFN5 SLIT1 SLIT2 SLITRK3 SLITRK6 SMAD3 SMAD7 SMAGP SMTN SNAI2 SNTG1 SORCS3 SORL1 SOX11 SOX2 SOX6 SOX8 SPANXB1 SPARCL1 SPATA6 SPHK1 SPON1 SPRY1 SPRY4 SRD5A1 SRSF12 ST3GAL5 STC2 STEAP1 STK26 STMN3 STMN4 STXBP5 SVIL SYBU SYNC SYT11 SYT17 TAFA5 TAGLN3 TBX3 TCEAL2 TCEAL7 TCF19 TENM2 TENM3 TENT5C TFAP2C TFPI2 TGFBI THBS1 THBS4 THSD7A TIGD7 TIMP4 TK1 TLE2 TM7SF2 TMEM145 TMEM170B TMEM176A TMEM178A TMEM178B TMEM200A TMEM255A TMEM35A TMOD1 TMPRSS15 TMT1B TNFAIP8 TNFSF13B TNNT1 TOX2 TOX3 TPBG TRAM2 TREM2 TRIL TRIM9 TSLP TSPAN11 TSPAN7 TTF2 TTYH1 TTYH2 TUBB2B TWIST1 TWIST2 TYROBP TYRP1 UBE2QL1 ULBP2 VANGL1 VANGL2 VEGFC VGF VSIG4 VXN WASF3 WNT5A XKR4 ZBTB16 ZFP3 ZNF334 ZNF423 ZNF610 ZNF704 ZNF711 ZNF853

Column: 41598_2018_26081_MOESM11_ESM.xlsx-KM-switch-Suva_et_al-switch_name
Caption: Supplementary Table S10
Genes (313): A4GALT ABAT ABCA3 ACSS1 ACTN1 ADAM11 ADGRG1 ADGRL3 AIF1L ALDH5A1 ARHGAP10 ARHGAP24 ARHGAP42 ARHGDIG ARK2C ASCL1 ASPNAT ASRGL1 ATP1B2 ATXN1 B3GAT1 B4GALNT4 BCAN BCHE BCL7A BGN BMP7 BMP8B BRME1 BRSK2 C1orf198 C2orf72 C3orf70 CA14 CABP4 CADM4 CAMKK1 CAMKV CCDC78 CCDC88C CCN2 CD109 CDC42EP3 CDCA7 CELF2 CENPV CERS1 CERS4 CHADL CITED1 CITED2 CKB CKMT1A CLMB CLUL1 CMTM8 CNN2 COBL COL20A1 COL9A3 COLGALT2 CORO7 CPXM1 CRISPLD1 CTSV CTXN1 DBNDD1 DHODH DHRS13 DIPK2B DIRAS1 DIXDC1 DNAH9 DNASE1L1 DNM1 EDIL3 EFEMP1 ELOVL2 ENHO ENOSF1 EPHB3 ETV1 ETV4 EYA2 F12 FABP7 FAM178B FBN1 FCHO1 FDFT1 FGFBP3 FHIT FLNB FNDC10 FOS FOSB FOSL1 FOXJ1 FREM2 FUT9 FXYD5 FZD7 GAB2 GADD45B GAS7 GASK1A GCSH GLB1L2 GLDC GLMP GNG2 GNG4 GNG7 GOLM1 GPM6B GPR155 GPRC5B GRIK3 GYG2 H1-10 HES6 HEY2 HLA-E HMGCS1 HOXA10 HRK ICA1 IGFBP7 IGSF11 IGSF3 IL1R1 IL4R IQCK ISYNA1 ITGA1 ITIH6 KCNIP2 KCNJ10 KCNQ2 KIF21A KLF15 LAMA1 LAMA4 LAMC3 LAMP2 LAPTM4B LDLRAD3 LGI2 LHFPL4 LIFR LMCD1 LMTK1 LPL LRP8 LRRTM2 LSAMP LTBP1 MACROD1 MAGED2 MANEAL MAP2 MAP6D1 MARCKSL1 MAST1 MBNL1 MBNL3 MDFI MDGA2 MERTK METRN MEX3A MGAT4A MMP15 MMP24 MOSPD2 MTSS1 MYBL2 MYH14 MYLK MYRF NALF2 NCAN NDRG2 NKAIN1 NLGN3 NLGN4X NOL12 NOP56 NOTCH1 NOVA1 NR4A1 NRARP NRGN NT5M NUAK1 NUP210 OLIG1 OLIG2 OSR2 OXCT2 P2RX5 P2RX7 PAFAH1B3 PALD1 PAQR6 PAQR9 PCDH7 PCOLCE2 PCSK2 PDE3B PDLIM3 PEG3 PELI1 PHF21B PIF1 PLAAT1 PLD6 PLP1 PMP2 PODXL2 POU3F2 POU3F3 PPP1R14C PPP2R2B PREX1 PRR22 PTPRZ1 RAB33A RAC3 RAP1GAP RAPGEF4 RASL10B RBM38 RCOR2 RHPN1 RIPPLY2 RLBP1 RNF135 RNF144A RNF157 RTN4RL2 S100B SAPCD1 SAPCD2 SBK1 SCARB1 SCG3 SCRG1 SEC11C SEMA6A SFMBT2 SHROOM4 SINHCAF SLAIN1 SLC1A1 SLC1A3 SLC25A13 SLC35F1 SLC38A2 SLC43A2 SLC47A1 SLC5A12 SLC6A11 SLCO3A1 SLCO4A1 SMAD6 SMIM45 SNED1 SORBS2 SORL1 SOX1 SOX2 SOX5 SOX6 SOX8 SPSB4 SPTBN1 SPTBN2 SQLE ST3GAL6 STING1 TAFA5 TBC1D2B TBCEL TCFL5 TERT TEX15 TIFA TIMP4 TM7SF2 TMEM145 TMEM170B TMEM229B TMPRSS5 TOP1MT TPD52 TRAF4 TRAP1 TRIL TRIM38 TTC39C TTYH1 TUBB2B TYMS UCP2 UNC80 VASP VWA1 VXN WNK2 WWC1 ZDHHC22 ZNF276

Column: 41598_2018_26081_MOESM11_ESM.xlsx-KM-switch-Schulte_et_al-switch_name
Caption: Supplementary Table S10
Genes (155): ADORA2B AKR1C2 ALPK2 AMIGO2 ANLN AOPEP AOX1 APOBEC3B ARHGAP18 AXL BAG2 BCAR3 BDNF BICC1 BNC2 C12orf75 CAV1 CCN1 CCN2 CCPG1 CD109 CD55 CD70 CDC42EP3 CENPW CEP55 CLMP CMKLR2 CNN2 COL12A1 COL5A1 COL6A3 CPA4 CPS1 DAB2 DCBLD1 DEPDC1 DEPDC7 ECM1 EDIL3 ELF4 ELL2 EOGT EPHA2 EVA1A FAT4 FBN1 FHL2 FLNB FOSL1 FXYD5 GLIPR1 GLT8D2 GPR176 GPX8 GULP1 HMMR HOXC6 HS3ST3A1 IGFBP6 IL13RA1 IL15 IL1R1 IL7R IRS1 IRX3 ITGA3 ITGA5 KCNN4 KDELR3 KLF5 LACTB LOX LOXL1 LOXL2 LRIG3 MAGEA6 MASTL MET MICA MICAL2 MICB MLPH MME MSC MSRB3 MTFR2 MVP MYH9 MYOF NABP1 NAT1 NCEH1 NEIL3 NEXN NQO1 NT5DC1 NUS1 PAWR PERP PHACTR2 PHLDA2 PLAUR PLCB4 PLK1 PLK2 PLP2 PMAIP1 POPDC3 PROCR PRR16 PRSS23 PTGFR RAB27A RBM24 RRAS2 S100A2 SASS6 SDC1 SEMA3C SGMS2 SKA1 SLC12A8 SLC16A7 SLC25A43 SLFN5 SMAD3 SMAD7 SMAGP SMTN SNAI2 SPHK1 SRD5A1 STC2 STEAP1 STXBP5 SVIL SYNC TBX3 TCF19 TENM3 TFAP2C THBS1 TK1 TNFAIP8 TOX2 TPBG TRAM2 TTF2 TWIST1 TWIST2 ULBP2 VANGL1 VEGFC WNT5A
